Paper: PMC6761296
Gene lists read by software from the paper's tables and supplementary files (Rummagene). Names were converted to human gene symbols, whatever the organism studied; row order is not kept.

Column: fgene-10-00863.nxml--Gene_Name
Caption: = 0.55. The SNVs and corresponding genes from Fisher’s exact test are summarized in **Table 3**  The variant IDs of LPS-inducible ASE SNVs (Fisher’s exact) and their respective genes. Data were obtained using Ensembl BioMart query builder. Highly significant SNVs are highlighted in bold [false discovery rate (FDR), < 1×10-8]CLDN1OSBPL8–RF00221RF00593RF01151MDFICANXA3SPAG1CDS2RF00377BRI3BPUBCSAA3MSR1
Genes (9): ANXA3 BRI3BP CDS2 CLDN1 MDFIC MSR1 OSBPL8 SPAG1 UBC
